Source: Rummagene, which extracts columns of genes from supplementary tables. Genes are given as human symbols even where the study used another organism, and not in the table's order.

Genes (516): PYROXD1, KNSTRN, DYNC1LI2, DCTN2, NUP160, DAXX, PWWP3A, MPRIP, MME, TTBK2, MAP3K11, PML, TBC1D23, ALDH3A2, SYS1, PRKAR2A, PDPK1, NAA10, GPS1, MKS1, ELP5, MTSS2, SLC26A6, SEPTIN4, RBM15, E2F6, TMEM259, TTC31, C4B, RAD17, STIM1, CEP85, KXD1, ALDH16A1, CTPS1, SERINC3, PXN, TNPO1, INTS14, TBC1D1, TCHP, ZNF532, CIAO3, ANKHD1, NLN, EDNRA, TEDC2, NRDC, APLP2, AMFR, RPL17, PIGN, HACD3, NR3C1, PLEKHG5, MLH1, TIMM17A, TMED2, CAPRIN1, IFNGR1, RBM39, FLAD1, ALDH1L1, PAFAH1B2, RRBP1, PPL, PTPRK, HIKESHI, WDR13, SLC44A1, MRFAP1, APTX, ITGA6, DROSHA, SREK1, MYBBP1A, ABCC3, PYGO2, CTBP1, PPHLN1, CLCN3, SF1, GUSB, FRMD6, MECP2, PDXDC1, ADGRG1, TCERG1, HSF1, ARHGAP26, CDCA7, CAPG, SLC38A5, PGAP3, PYCR2, AFF4, CPEB4, CNTNAP1, INTS10, TRIM5, USP11, JRK, ITGB2, CHD8, CAP1, HGS, KLC1, SDC1, RAD23A, MADD, WWP2, GOT2, ZNF587B, WDR6, CNOT8, TFIP11, ANGPTL4, RPL10, MRPS7, CCDC88A, PIN1, NASP, GRK6, UAP1, ABCA5, CHD7, DGCR8, RHOC, NELFA, EPS15L1, ACTR3, RPL15, ARL8B, RTEL1, CUX1, MACF1, RDX, TNFRSF1A, EIF4G1, HRAS, HIP1R, PATJ, ATP6V1D, CENPV, WDR1, DNAJB4, ZMAT2, ATP6AP2, RSL1D1, CALR, IST1, MAF1, FARSA, ADD1, HNRNPAB, EIF2D, ZDBF2, PLEKHJ1, OSBPL5, CNP, HSPBP1, PUF60, TCF12, DDX17, SMUG1, MIB2, GON4L, AP1S1, MAT2B, IFT122, INTS11, SPG7, GATD3, SWAP70, TBC1D9B, SPIDR, USP25, ZNF215, TRAM1, SCARB2, TES, MED22, NOP14, ERBB2, FNBP1L, CLPTM1, ARHGEF16, WASHC2C, POLE, EEF1D, TDG, PFKM, TRIO, MAP7, EXOC4, PARP1, DOCK4, HNRNPC, KPNB1, CD9, CANX, ARID1B, MKI67, HADHA, KAT5, TNFAIP1, MRPS27, ZFAND2B, ARCN1, CLN3, PRXL2B, WDR43, ARFGAP2, ZNF410, RACGAP1, PABPC1, SEH1L, DDX46, NXPE3, ADAR, CYP1A1, ADAM15, CYTH1, TUG1, TJP2, SMARCA4, ACTB, NUSAP1, TSC2, CRACD, ARPC1B, GUCD1, PRKAR1A, DDX5, SUMO1, BAIAP2, PAPOLA, CCZ1B, EHBP1, PROCR, IFRD2, XRCC6, DCUN1D5, MGAT1, ELP3, BZW1, MFN1, ZNF780A, ZWINT, CCT6A, AEN, TPM1, KIAA2013, NOLC1, CAPZA1, GIGYF2, CLK1, PRKDC, TRIM39, PACSIN2, ZNF668, ARVCF, RBM47, OPA1, ATP6V0D1, TDP1, ADCY3, WASHC2A, FANCD2, POMT1, NUP85, AFF1, ABHD16A, HACL2, TBC1D5, ALDH7A1, ESYT2, ADPGK, CTNNAL1, COL4A6, PDK2, OSBPL8, TARS1, JMJD6, PHGDH, TCF25, TCF19, DUS2, PPT1, KDELR1, ZEB2, PIK3R2, ITGB4, CLK4, MYC, APP, ALDH1A3, RPL13, SEPTIN8, AKR1C3, CCNB1, LMO7, MTIF2, RCC1, PSMA3, TLN2, KLHL21, ATP2C1, THOC2, NCAPD2, PCCA, KIF18B, FN3KRP, UHRF1, NGFR, POLL, SLC25A22, LAD1, PEPD, AMZ2, BUD31, SEC16A, MTFR1, REXO4, DYNC1H1, RCOR3, SSR2, PPARG, CHD2, SPAG9, RPL18, GORASP2, GAPVD1, NOP56, UQCRC2, PKD2, GANAB, ARPIN-AP3S2, HARS2, GUK1, POLRMT, SYNM, CDK5RAP2, KLHDC4, IRX4, TCOF1, SLC35F5, GNB1, RAP1GDS1, TMBIM6, NPC2, THOC1, ATM, BSG, BCLAF1, ZSCAN18, ODF2, TCP1, PMS2, CDCA7L, RPL29, NUBP2, DHCR24, GPBP1, NCOR2, ACAD11, ZFC3H1, KIF2A, TPM4, ARFGEF1, RAD50, HNRNPH1, PRRC2C, EHMT1, ZFYVE26, PRR13, PPP6R3, TRAF3, GTPBP10, NLRC5, RHBDD2, PPP1R16A, KIAA1191, EIF3C, ZMIZ2, OXCT1, RAP1B, SH3GL1, CDH1, GNA12, UNC5D, ARFGAP3, TNIP1, PEG10, LMNA, ADNP, SLC25A36, TNFAIP3, KIAA0753, AKAP13, CAST, NOL6, RBM42, GTF2F1, HMGN1, SUCLG2, DGLUCY, CES2, RBM22, TM7SF2, EPS8L1, THRB, RHOBTB1, USP45, SPIN1, SFXN5, DDX56, ATF2, CLMP, DENND3, FAM133B, USP40, PUS1, VPS28, SLC43A3, PAICS, ACTR8, PIAS3, SLC20A1, MSI2, STAG2, RPS6KA1, DKK3, KCTD17, DLC1, LIG1, RUVBL2, IREB2, ZNF707, AP1B1, GDF6, TGFB1I1, GOLGA8A, USP21, PDLIM5, SRA1, GLE1, WDR90, HPSE, EPS8L2, AAAS, DCAF12, POU2F1, CEP78, ERLEC1, GMPR2, WSB2, GRN, HLA-C, TBL3, CCNYL1, SRRM1, FDFT1, TERT, PHRF1, LGMN, NHERF1, ANKFY1, SNRPC, KDM5D, UNC13D, PROS1, SVIL, KAT6A, RAC2, USP22, OS9, BACH1, HEATR5A, USP19, ZNF480, CCNI, MAFK, GTPBP2, ASNSD1, KMT5B, DHX30, CCDC86, STK16, BCOR, HNRNPUL1, TSC1, POLR1D, MCU, PPP4R1, TIA1, NDUFS1, LAMB3, TMEM214, CSNK2A1, ANKRD11, KCTD9, VPS33B, VOPP1, CKAP5, DCTN1, PRPSAP1, LIMA1, CHMP7, CLPB, HIF1A, FZD3, LIMCH1, ZEB1, PSMA5, SDCCAG8
Column: 42003_2020_1118_MOESM3_ESM.xlsx-Supplementary_Data_6-Unnamed_1
Caption: cellular changes due to programmed cell death. The transcriptomics analysis shows differential expression of 88**1**  Supplementary Data 1–15

Genes (519): GMPR2, ACTR3, FNBP1L, SPAG9, POU2F1, ATF2, DUS2, SSR2, LMO7, POLE, ARVCF, CPEB4, RAD23A, ACTR8, HSF1, RACGAP1, GON4L, RPL18, HACD3, ITGB2, PPP4R1, SPIDR, CAST, ALDH3A2, ABCA5, ERBB2, NPC2, ZDBF2, PLEKHG5, PYCR2, TRIM5, GANAB, KPNB1, PRPSAP1, RDX, CRACD, FZD3, GDF6, GUCD1, FDFT1, ZFC3H1, GTPBP2, GORASP2, UHRF1, PPP6R3, CCT6A, SLC20A1, KLC1, EPS15L1, CNOT8, RUVBL2, TBC1D1, DDX5, NRDC, HGS, HACL2, BCOR, ATP2C1, WDR43, FAM133B, TMBIM6, TPM1, MFN1, NCOR2, NUBP2, ARL8B, ACTB, HIP1R, PDLIM5, ELP5, GRK6, PAFAH1B2, WDR13, HADHA, NUP160, E2F6, ADCY3, KIAA0753, NR3C1, DHX30, CKAP5, CLK1, SEPTIN8, CYP1A1, STIM1, THRB, SUMO1, AKR1C3, ADD1, ODF2, WASHC2C, SERINC3, CHD2, PRRC2C, MAF1, FANCD2, JRK, SMUG1, KDELR1, PARP1, POLR1D, DGLUCY, TCOF1, NOLC1, CDH1, RPL13, WASHC2A, KIF18B, HPSE, PCCA, DKK3, SREK1, TMED2, POLRMT, TSC2, CTNNAL1, DCUN1D5, RPL17, USP45, SLC25A36, LAD1, GTF2F1, FARSA, CCDC86, TNPO1, KIF2A, TES, DROSHA, ERLEC1, NGFR, CDCA7, ZNF480, MED22, RBM47, AEN, ANKFY1, TBC1D5, CTPS1, CDK5RAP2, TIMM17A, CD9, NXPE3, SH3GL1, IFT122, AKAP13, KIAA1191, PACSIN2, ZFYVE26, ALDH1A3, PAPOLA, TNIP1, PROS1, AFF1, CCNI, MPRIP, PABPC1, SLC35F5, TGFB1I1, PDPK1, ARPIN-AP3S2, TERT, INTS14, TARS1, AP1S1, CLN3, STK16, GPBP1, PWWP3A, TCF12, EIF2D, MTSS2, DYNC1H1, TBC1D23, DLC1, DCTN2, TCHP, NELFA, NDUFS1, RHOBTB1, RAC2, RPL6, MADD, RRBP1, TJP2, ZEB1, GRN, POMT1, OPA1, UNC13D, THOC2, OSBPL8, MGAT1, GATD3, RBM15, NUSAP1, NOP56, TDP1, PPARG, ALDH16A1, CLCN3, BCLAF1, SWAP70, RSL1D1, RBM22, KCTD9, JMJD6, MAT2B, CAPRIN1, SLC44A1, SYNM, WSB2, GTPBP10, RAP1B, PATJ, KNSTRN, WDR1, ADAM15, KXD1, ARPC1B, INTS10, ZNF707, ADAR, ZNF410, TUG1, KMT5B, ZMIZ2, CLK4, ARID1B, KIAA2013, GUK1, SRRM1, RTEL1, GOT2, SUCLG2, ATP6V0D1, PTPRK, PPP1R16A, CAPG, RPS6KA1, ZNF668, PPT1, ADNP, TRIO, OSBPL5, HRAS, PLEKHJ1, CLPTM1, TNFAIP1, SEPTIN2, KDM5D, ZSCAN18, DNAJB4, PSMA5, VPS28, AFF4, HMGN1, PPL, POLL, SYS1, SRA1, OS9, RPL29, SEPTIN4, GAPVD1, LIMA1, TSC1, PDK2, FN3KRP, ESYT2, MRFAP1, PMS2, ARFGAP3, INTS11, LGMN, MYBBP1A, ZMAT2, TDG, RBM42, RPL15, APTX, GNA12, LMNA, SEC16A, MSI2, COL4A6, CAPZA1, EDNRA, ANGPTL4, CLMP, MTFR1, FLAD1, PIGN, DCAF12, PEPD, NLRC5, EXOC4, TBC1D9B, NOL6, CHD8, DHCR24, PDXDC1, WWP2, CCDC88A, HIKESHI, RBM39, ATP6V1D, ZNF587B, CHD7, CENPV, SDC1, PUS1, ARHGAP26, HNRNPAB, ATP6AP2, ANKHD1, MLH1, CAP1, REXO4, OXCT1, BSG, CALR, NUP85, ADPGK, DDX17, ARHGEF16, PIN1, RHOC, EPS8L1, USP22, NCAPD2, MME, DDX56, APLP2, LIMCH1, IST1, AMFR, PGAP3, PYROXD1, PHRF1, SF1, ALDH7A1, PEG10, NHERF1, CCZ1B, ITGA6, GNB1, RCOR3, SPIN1, STAG2, MAFK, TTBK2, UAP1, RHBDD2, PROCR, USP21, CLPB, HSPBP1, HEATR5A, MYC, EEF1D, CCNYL1, RAD50, NOP14, PML, SLC26A6, HNRNPH1, SCARB2, TMEM259, WDR6, ADGRG1, UQCRC2, MECP2, CDCA7L, ANKRD11, CYTH1, MAP7, IFRD2, AP1B1, WDR90, TCP1, DCTN1, SDCCAG8, ARCN1, DGCR8, AAAS, DAXX, NAA10, MRPS7, IREB2, TNFRSF1A, TIA1, KAT6A, DOCK4, SFXN5, AMZ2, APP, TCF25, DENND3, PIAS3, ALDH1L1, SEH1L, BAIAP2, KLHDC4, USP11, VOPP1, TEDC2, IFNGR1, NASP, EIF3C, KLHL21, TCF19, TNFAIP3, HIF1A, CIAO3, ITGB4, ARFGEF1, DYNC1LI2, EPS8L2, HLA-C, GOLGA8A, USP40, SLC38A5, PIK3R2, USP25, ZWINT, TLN2, PRR13, ZNF780A, LIG1, MAP3K11, C4B, IRX4, CHMP7, RCC1, ZNF215, RAP1GDS1, PRKAR2A, FRMD6, RPL10, CSNK2A1, PYGO2, CNTNAP1, ASNSD1, DDX46, CANX, TPM4, CNP, ZEB2, HNRNPC, PSMA3, KAT5, GPS1, TRAF3, CCNB1, PUF60, MKI67, VPS33B, EHBP1, TFIP11, SVIL, TCERG1, MACF1, TRIM39, SLC43A3, CES2, CEP78, MTIF2, ATM, MIB2, PRKAR1A, PPHLN1, PXN, NLN, QARS1, MKS1, BACH1, XRCC6, UNC5D, SNRPC, PAICS, EHMT1, EIF4G1, ACAD11, CTBP1, BZW1, KCTD17, HARS2, BUD31, TMEM214, RAD17, PRXL2B, CEP85, THOC1, GIGYF2, LAMB3, TM7SF2, CUX1, TRAM1, HNRNPUL1, ZNF532, ABHD16A, SLC25A22, TBL3, ABCC3, MCU, GUSB, PRKDC, SMARCA4, GLE1, ZFAND2B, ARFGAP2, PKD2, SPG7, TTC31, USP19, MRPS27, ELP3, PFKM, PHGDH
Column: 42003_2020_1118_MOESM3_ESM.xlsx-Supplementary_Data_6-Unnamed_2
Caption: cellular changes due to programmed cell death. The transcriptomics analysis shows differential expression of 88**1**  Supplementary Data 1–15

Genes (42): ZNF480, MKI67, PCCA, GNA12, HACL2, FDFT1, OS9, AMZ2, PFKM, SRA1, MRPS27, DKK3, DHX30, CEP85, PYCR2, DHCR24, CAPG, AP1B1, CTPS1, GIGYF2, DDX46, WWP2, RPL13, CAPRIN1, HADHA, SVIL, NUP85, NUP160, RPL17, FN3KRP, PSMA5, GRK6, IST1, PPT1, CYP1A1, ARHGEF16, ADAR, CYTH1, ATP6V1D, MYC, ARHGAP26, PABPC1
Column: 42003_2020_1118_MOESM3_ESM.xlsx-Supplementary_Data_7-Unnamed_1; 42003_2020_1118_MOESM3_ESM.xlsx-Supplementary_Data_7-Unnamed_2
Caption: cellular changes due to programmed cell death. The transcriptomics analysis shows differential expression of 88**1**  Supplementary Data 1–15

Genes (145): STX16, ZNF256, YTHDC1, CASP10, DYNC1H1, CRELD2, FILIP1L, SLC16A4, ALG13, MIB2, ZFYVE19, MROH1, ZNF559, RPL10, SEPTIN9, OSBPL3, STRADA, GGA3, CORO7, PILRB, DDX10, RPGRIP1L, ABCC4, CAPN5, ITGA10, OGG1, IQSEC1, FOS, MIER3, MPP2, SMYD4, EGFR, TRPT1, NT5C2, TSC22D1, PAN2, FGD4, IP6K1, TNKS, CEMIP2, C1QTNF6, TAF6, ABCC3, POGZ, NBPF26, ECT2, ENOSF1, PTHLH, LENG8, TOP3A, TSC2, AASDH, LBR, CNTRL, SUGP2, RGS12, CHD8, RABEP2, BOD1, SREBF2, CD47, HIF1A, MOV10, LEPR, SPDYE2, POLE, PLEKHG4, NUP214, EOGT, MDM4, TMEM106C, GAA, COL1A1, SGMS1, NPLOC4, DLD, CDK5RAP3, F11R, ECD, RBM14, GAS6, SNX5, CCNT2, AREL1, RERE, TNS3, RDX, EP400, B4GALT4, ZFAND1, CASP7, PC, RPS2, GCC2, TLE3, CHI3L1, TRIO, GSE1, CRY1, AP5Z1, TRANK1, CLASRP, WDR75, CHTF18, SLC9A6, BMP1, MBD2, RPAP1, ELP4, HIC2, GOLGA8B, AMOTL2, SHMT1, ACAD11, LRBA, ANO6, PPIL2, NAA50, EYA1, HMGA1, NUP85, PRDM2, PKP4, METTL8, FASN, GNL3, TBCD, WDSUB1, MPDZ, ACKR1, GABBR1, CUEDC1, EDRF1, TGOLN2, GOSR2, CEMP1, WDR37, PRDM15, SORBS2, SREBF1, ANKRD11, FLOT2, ZNF185, CTNNA1, ZNF211
Column: 42003_2020_1118_MOESM3_ESM.xlsx-Supplementary_Data_11-Unnamed_1
Caption: cellular changes due to programmed cell death. The transcriptomics analysis shows differential expression of 88**1**  Supplementary Data 1–15

Genes (147): ECD, LENG8, PILRB, HIC2, TMEM106C, CASP7, MRC2, ALG13, C1QTNF6, PPIL2, GGA3, PTHLH, FOS, BMP1, LRTOMT, PC, STRADA, SLC16A4, DLD, EYA1, SGMS1, SUGP2, SORBS2, AREL1, CCNT2, LRBA, CUEDC1, TAF6, NUP214, NBPF26, DYNC1H1, RPAP1, NT5C2, STX16, TSC2, ZFAND1, GSE1, MOV10, IQSEC1, TBCD, OGG1, TLE3, MPDZ, HIF1A, CD47, CLASRP, CTNNA1, AMOTL2, F11R, GAA, PRDM2, MPP2, MROH1, ANO6, SPDYE2, GNL3, FASN, RBM14, BOD1, HMGA1, SNX5, GAS6, PAN2, FLOT2, AASDH, POGZ, CHI3L1, SLC9A6, ACKR1, ZFYVE19, GOSR2, TRIO, NPLOC4, YTHDC1, SHMT1, NUP85, TNS3, MIER3, SEPTIN9, WDSUB1, METTL8, LBR, GCC2, ENOSF1, EP400, PRDM15, RPS2, GABBR1, CDK5RAP3, B4GALT4, EDRF1, PKP4, CRY1, MIB2, TGOLN2, CNTRL, CHTF18, RERE, POLE, CEMP1, EGFR, CRELD2, TRANK1, CEMIP2, RDX, CAPN5, EOGT, SMYD4, MDM4, MBD2, NAA50, SREBF2, RABEP2, ITGA10, COL1A1, ACAD11, PLEKHG4, AP5Z1, FILIP1L, ZNF256, ELP4, ZNF211, WDR37, DDX10, CHD8, WDR75, ECT2, RPGRIP1L, ZNF185, ZNF559, TOP3A, GOLGA8B, FGD4, LEPR, RPL10, CORO7, TNKS, SREBF1, RGS12, ABCC3, ANKRD11, ABCC4, IP6K1, OSBPL3, CASP10, TSC22D1, TRPT1
Column: 42003_2020_1118_MOESM3_ESM.xlsx-Supplementary_Data_11-Unnamed_2
Caption: cellular changes due to programmed cell death. The transcriptomics analysis shows differential expression of 88**1**  Supplementary Data 1–15

Genes (140): VAPA, MACF1, RAD50, DMBT1, LYPLA1, YY1AP1, WASF1, GBA2, MBNL1, ARFIP1, HMMR, PTPRA, PHF14, ZNF487, BCAS3, ABLIM1, DOP1A, MEF2A, SARM1, MKLN1, MLH1, SOD2, PTPRK, ARID5A, HPSE, AASDH, CLCN7, PSMD11, EML1, TRAP1, HAUS2, KLHL13, UBE2V1, LRBA, EHBP1, UHMK1, ECH1, HNRNPL, CAV1, OSGIN2, CTC1, ZNF180, RAD17, ODF2, SEPTIN9, AKT2, IKBKB, ZNF569, TRMU, LRRC8B, EEF1A1, WDR37, ADGRG1, INTS8, TFPI, GPBP1, ATPAF1, RNASEH2B, DAG1, SRGAP2C, BTBD3, TUG1, TUBGCP2, ENOSF1, DCAF11, ATG5, BNIP3L, DRC11, TOMM40L, MITF, PRXL2B, FOXP1, SLC29A1, MPST, LIG4, ZMYND8, EARS2, ZNF667, STAU2, PLEKHG5, CEPT1, HNRNPAB, TIMM50, STAT1, DGLUCY, DET1, SAMHD1, ZNF562, LETMD1, ATXN7L3, PRR13, TRIM39, TNRC18, ZBTB40, SNX3, ZFP69, HNRNPH1, CUL4A, ARAP1, ZFAT, EFHC1, ERC1, REPIN1, DCAKD, ALG13, TLN2, OPA1, ALDH3A2, FERMT1, DUS4L, DNPEP, CCDC88A, DST, RAP1GDS1, KANK2, CASP10, CTPS1, ZEB1, ZNF772, TCEAL1, TRANK1, SLC52A2, FDFT1, LMNA, MAP3K7CL, C1R, UBE3A, NFATC3, ATE1, FGF2, IGSF9, STAG2, DARS2, PPARG, SERAC1, NUMB, PAK6, ZNF668, APOL3, LGALS8
Column: 42003_2020_1118_MOESM3_ESM.xlsx-Supplementary_Data_12-Unnamed_1
Caption: cellular changes due to programmed cell death. The transcriptomics analysis shows differential expression of 88**1**  Supplementary Data 1–15

Genes (138): AKT2, CTC1, ZNF772, UBE3A, HMMR, LRBA, TRAP1, VAPA, DNPEP, RAP1GDS1, TUBGCP2, ARAP1, ARFIP1, DARS2, TUG1, INTS8, TRMU, MBNL1, PTPRK, PPARG, TIMM50, EML1, FDFT1, DOP1A, ODF2, ZNF569, STAG2, ERC1, ZEB1, DCAKD, PRR13, REPIN1, ALG13, BNIP3L, FERMT1, ATPAF1, ZBTB40, TRIM39, ALDH3A2, STAT1, MPST, TOMM40L, YY1AP1, EFHC1, DST, EARS2, NFATC3, TRANK1, ZFAT, C1R, HNRNPL, ZNF487, SERAC1, SAMHD1, RNASEH2B, DMBT1, IGSF9, CASP10, GBA2, CUL4A, WASF1, FGF2, ZNF667, BCAS3, TNRC18, PRXL2B, LETMD1, ARID5A, MACF1, DRC11, AASDH, APOL3, MITF, HAUS2, DUS4L, MEF2A, RAD17, KANK2, RAD50, PLEKHG5, GPBP1, OSGIN2, BTBD3, PTPRA, LGALS8, CLCN7, STAU2, ABLIM1, EHBP1, LMNA, EEF1A1, SLC52A2, ADGRG1, LIG4, ZNF668, KLHL13, MKLN1, PSMD11, DCAF11, UHMK1, CAV1, ENOSF1, HNRNPAB, TLN2, ZNF562, HPSE, ZMYND8, SNX3, OPA1, SLC29A1, ATXN7L3, UBE2V1, MAP3K7CL, MLH1, ATG5, ECH1, PHF14, SARM1, IKBKB, LRRC8B, CEPT1, ATE1, NUMB, ZFP69, CCDC88A, DAG1, FOXP1, ZNF180, DGLUCY, CTPS1, TFPI, DET1, SEPTIN9, SRGAP2C, LYPLA1, WDR37, TCEAL1, HNRNPH1
Column: 42003_2020_1118_MOESM3_ESM.xlsx-Supplementary_Data_12-Unnamed_2
Caption: cellular changes due to programmed cell death. The transcriptomics analysis shows differential expression of 88**1**  Supplementary Data 1–15

Genes (15): PLEKHG5, HPSE, TLN2, RAP1GDS1, LMNA, PTPRK, ZNF668, ODF2, FDFT1, HNRNPAB, DGLUCY, HNRNPH1, TRIM39, CTPS1, GPBP1
Column: 42003_2020_1118_MOESM3_ESM.xlsx-Supplementary_Data_13-Unnamed_1; 42003_2020_1118_MOESM3_ESM.xlsx-Supplementary_Data_13-Unnamed_2
Caption: cellular changes due to programmed cell death. The transcriptomics analysis shows differential expression of 88**1**  Supplementary Data 1–15

Genes (1077): TTC31, ALDH16A1, TSEN15, UNC13D, CPS1, LIMA1, RPL10, TRPM7, MTMR14, SPSB3, WDR1, MECP2, ZNF219, KAT5, PRKAR1A, SLC44A1, WASHC3, PEPD, PRPF39, EVPL, CYB5D1, CDH24, FBXL19, TADA3, ATP2B4, NELFE, GNA12, GUCD1, RNF31, BCAR3, TSTD2, COL4A6, DDX3X, SPOP, UTP14C, SCRIB, IFITM2, ANKRD11, RCC1, NUBPL, TLN2, HNRNPA1, E2F3, CAPZA1, LGR4, HARS2, FAM133B, LMO7, FTH1, PRMT5, SEC24C, ODF2, AEN, CLIP4, AP3D1, HYOU1, HIKESHI, CLASRP, C4A, RBM39, EHHADH, AFF4, GOLGA4, DDX42, PEX1, AR, CAPRIN1, LAMB3, ZEB2, ITGAV, DCAF12, VPS8, POP1, PSME1, NPC2, CAPG, POLG, KIAA1191, DGKA, TMBIM6, APLP2, UQCRC2, KIDINS220, REXO4, PTPRK, NFE2L2, ARPC1B, PRPSAP1, TNFAIP1, CLK4, PDK2, TPM3, CALCOCO2, CHCHD7, PHF11, POLR1D, ZC3H7A, RPS6KA2, ERBB2, IFNGR1, NUCB2, CAST, NBPF26, KHNYN, CTNNA1, FAH, RAD50, EEF1D, ANGPTL4, TRAPPC11, ZNF224, RHOBTB1, HNRNPC, ZDHHC20, DYNC1LI1, NR3C1, TCP1, XPO6, NDRG1, SGSM3, HLA-C, PTPA, ATP6AP2, DCTN2, XPNPEP1, PGAP3, EIF2B5, KLHDC4, KIAA0930, ZNF57, DCTN1, TEX264, OS9, KRT5, KCTD17, POLR3E, UHRF1, CSRNP1, CDCA7, DAXX, SPTAN1, SOAT1, KCTD10, OPA1, PPIL1, SELENBP1, TIMM44, ABCA5, CTNNAL1, VOPP1, EIF5B, ITGB2, SLC35A1, JMJD6, AMFR, WSB2, PIR, SUCLG2, MOGS, KDELR1, AP1B1, DMRTA2, WDR90, HIBADH, PRORP, GLDC, USP45, COG2, PAM, TIA1, STK16, KIF18B, WDR47, NELFA, XPO4, ATP6V1D, TTBK2, DNAJB4, TBC1D15, PPM1B, RPL17, FANCD2, HNRNPUL1, FPGS, CES2, DNAJC13, VAT1, ANKFY1, CLIP1, SSR2, NBN, PPP1R16A, NHERF1, TXNL4B, PAICS, FBXO36, KIAA0753, IFNGR2, VPS41, ZNF624, KDM4C, USP22, SLC25A22, TRANK1, AFF1, MTCH2, WLS, TRMT6, DLC1, LMNA, AP2A1, PLXNB2, WDR6, ZNF587B, STIM1, HIP1R, CYP4B1, GLE1, CRACD, NUMB, SPG7, GYS1, FZD3, GRAMD2B, BROX, CNTNAP1, MDN1, ALDH1L1, MTERF4, TGFBR1, GOLPH3, RBM15, FSBP, RRBP1, MFN1, LGMN, POLE, PRKAR2A, CANX, SRA1, TEAD4, BCLAF1, MACF1, SRPK1, RBM42, AFDN, BLOC1S5, PATJ, LGALS3BP, CHN1, POMT1, NOP56, AAAS, RBM22, TASOR, TFPI, RUFY1, LUC7L, APTX, SHMT2, LPCAT1, PTPRF, STAT6, TICRR, MRPS7, RCOR3, ZDHHC5, NLRC5, TMEM214, TNFAIP3, IST1, TUG1, YIF1B, RACGAP1, CREB1, AMMECR1L, SWAP70, IFT122, INTS10, CCNY, EPS8L1, SAR1B, CLPTM1, CENPT, MON2, CDC34, EPS8, ARPIN-AP3S2, EPS8L2, GNB1, CCNG1, RAD54B, ZNF480, HSD17B4, HEATR5A, ALKBH8, TES, APP, PUF60, ZNF707, TMED2, DGCR8, CEP78, CLK1, CDCA7L, SLC38A5, PIMREG, MIIP, ELAC2, SRSF1, ZNF532, ZGPAT, PAPOLA, MAT2B, ABHD12, USP39, NUP160, HDAC6, ITGA6, PPHLN1, WDR18, PPT1, THOC1, TOR1AIP1, RANBP3, TJP2, MORC3, NTHL1, DOCK4, TBC1D9B, EXOSC5, DVL2, GARNL3, SLC25A13, SVIL, BZW2, DNAJB1, AZIN1, AP1AR, DROSHA, VPS28, CCT6A, TMEM59, MAN1A2, SEC14L1, ADAM15, MED29, AP2M1, ASNSD1, SH3GL1, SLC25A5, MYC, PLCB3, ZNF30, GDF6, INTS14, CEP350, FARSA, GPS1, FTO, ATM, ACTR3, MX1, ARHGAP19, HMGN1, KLHL21, SPAG9, HIF1A, MED22, RETSAT, DDX5, PCNT, TMEM63B, RIC8B, PPARG, CHMP7, CCNJL, PLEKHG5, STXBP2, XRCC2, MTSS2, NCAPD2, DCTD, H3-3B, UPRT, ARFGAP3, SMUG1, DDX41, RAB34, TSC2, SMCHD1, WWP2, BRD8, SLC39A10, KIF2A, EXO1, PPP4R3B, EFEMP1, CDK5RAP2, EIF4A1, USP40, SNRPC, ERLEC1, MYO10, XPO1, B4GALT7, DDX17, MAIP1, FRMD6, HRAS, PHB2, SLC30A6, MOB1A, C4B, MRPL38, CLN3, HNRNPH1, CAPN10, IPO8, TBC1D16, GABPA, MME, EIF3C, PCYOX1L, TCERG1, MBP, LIMCH1, MPP1, SH2B1, CC2D2A, LSM1, TDG, IRX4, HBS1L, EARS2, ZNF790, PPP4R1, PRR13, WDR13, FNBP1L, EFL1, GOLGA8A, ACACA, ALDH7A1, KPNB1, EIF2D, TRAF3, MATR3, SREK1, KXD1, PML, MPRIP, TEDC1, LGALSL, PSMC6, ABCE1, OSBPL8, KLF16, IKBKB, MEST, CTSD, CAMKK1, TNFAIP8, SYNM, TARS1, FLII, KDM5D, TNC, CHD4, DHX9, SRC, TPI1, ZNF780A, SRP72, CHD3, CUX1, FGFRL1, RUVBL2, TPM1, CEP152, UACA, OSBPL5, ZFC3H1, HNRNPAB, PRPS2, TEDC2, PUS1, JRK, BAIAP2, LRBA, MCM2, CCNYL1, BZW1, LRRC41, SETD6, SCYL1, DYNC1H1, ARFGEF1, CKAP5, DBF4, GUK1, GORASP2, PDPK1, NUBP2, CCNB1IP1, LEPR, GNB2, ELP5, AGBL5, RAC2, CD83, SLC20A1, CHD7, GOT2, SMARCA4, ODR4, TPM4, CCZ1B, NUP93, NOL10, LAMA3, PRXL2B, MALT1, ZNF627, AMZ2, TIAM1, TRIM39, SLC26A6, ANKHD1, EPPK1, CDKAL1, PNO1, MYBBP1A, RSL1D1, NUCB1, COL12A1, PAK4, XPO7, AKAP13, NOP14, ARHGEF16, LSG1, MARK3, MADD, CCNB1, CTDSP1, GFUS, ADAM17, AIRIM, EXOC3, TAGLN, YES1, ZBTB43, TMEM161A, SDCCAG8, SPRYD3, TCF12, LTA4H, PLS1, MAFK, TCF19, KHDC4, TPRKB, POR, AK3, EZR, PAFAH1B2, FBXL6, MTIF2, CPEB4, RHBDD2, MCU, GDI2, SLC7A2, FN3KRP, EHBP1, ADAR, RAD17, TFRC, IFRD2, MTFR1, TSPAN5, PFDN1, ZNF562, HADHA, EI24, NFKBIL1, TBC1D14, PPIP5K1, FAM216A, STAG2, GLS, GDE1, ACAD11, DCUN1D5, PLIN3, STK11IP, PDLIM5, AGRN, NLN, RIOK1, ATP13A2, DARS1, C1S, PAPSS1, MAP3K11, SMTN, NAA10, NASP, LSM12, RAB5C, ARHGAP26, MAP7, PYROXD1, PHF19, TMEM259, CDH1, PACSIN2, IPO5, POLL, NIN, GATB, TXNRD3, COPG2, UHMK1, FAT1, TNPO1, BAX, TERT, SPATA20, MTMR4, SLTM, BACH1, EIPR1, PIN1, MRPL4, NPLOC4, PCCA, RAP1GDS1, ECHDC1, ESYT2, NXPE3, LOC102724594, IER2, EPS15L1, ATP6V0D1, EFTUD2, MOB3C, SDF4, BRD2, TWNK, CLMP, PITPNB, KRT7, INTS11, PARP1, PPL, ZSCAN29, ATF7IP, POLRMT, IL20RB, TNK2, USP25, ZMIZ2, TRIM5, ADCY3, ST13, TMEM14B, CHD8, XPC, TSPAN4, ACTB, PRR5L, PRRC2C, RUSC1, IKBKG, GPR108, CCNI, ABHD16A, PWWP3A, PSMD1, MCFD2, SHQ1, CASP1, CHCHD6, SMARCA2, MAF1, CLDND1, GON4L, GMPR2, ADPGK, SRRM1, PLEKHJ1, MGAT1, AP1G2, RDX, DTNB, NRDC, GLUL, GTPBP10, CAP1, VPS33B, FNTA, CIAO3, TBC1D1, KIAA2013, RB1, BTBD8, CALR, PBXIP1, HGS, ARAP1, USP19, ELP3, ABCC3, CENPV, CALM1, KAT6A, CNOT8, YY1, CENPF, FERMT2, RNPEP, CDC42EP4, FKTN, CSTF1, SLC35B2, NUDT16L1, KIZ, GAPVD1, TNIP1, ERCC1, COPS4, TIMM17A, TMEM87B, DOCK9, HSF1, WASHC2C, THOC2, UQCRC1, UBE2D3, SAP30BP, FOCAD, GNPAT, ZNF410, NOP2, NPAT, TSC1, PABPC1, NEURL4, NUP50, ATP2C1, RPL13, MAD1L1, ZEB1, SLC43A3, KCTD5, MICU1, MKI67, GRN, TRIO, BUD31, DDX55, PUS3, SIVA1, NOL6, COL17A1, GIGYF2, PPFIA1, ALDH1A3, POU2F1, TXNRD1, TMEM167A, SPIDR, PAWR, MEA1, TDP1, TBK1, AKR7A2, ZNF45, SF1, E2F6, ATP6V0A1, CCDC12, CEP85, MRPL58, DHX30, PFKM, TATDN3, GBE1, NPM3, MRPS27, ATG4B, COPZ1, SFXN5, CXXC1, MCM6, SLC35F5, RPL15, GATD3, TRAM1, INTS4, BLTP1, FZR1, ADGRG1, GPBP1, YAP1, AKAP1, RHOC, SERINC3, NFKBIB, ALDH3A2, TRAF3IP2, REEP2, PIGN, FKRP, HSPBP1, FDFT1, RPS6KA1, NSD2, TST, DDX23, CSTPP1, RBM47, ADNP, DCK, DYNC1LI2, LMNB1, SIPA1, MUTYH, ARFGAP2, RNF10, EDNRA, TMEM50B, DNAJA3, TBC1D23, NUP85, BTBD7, EIF4G1, ZMYM3, PCCB, LCMT1, AP1G1, CTNND1, MAN2C1, C1QBP, SEH1L, FLOT2, FNIP1, TBL3, ZNF668, GTF2F1, DYNC1I2, PPP6R1, METTL17, SPIN1, DPH2, CEP128, NOLC1, ADD1, PDE4D, DDX56, EIF4EBP1, WDR43, TCOF1, FBN2, LMAN2L, TSC22D4, WASHC2A, HACD3, UAP1, ZWINT, SCARB2, UNC5D, SYS1, ACSS2, TRAP1, MKS1, CDK5RAP3, CCDC86, NCOR2, CDK5RAP1, PHGDH, MRPS6, BCKDHA, SLC37A3, YWHAZ, UBP1, HDAC7, CLCN3, ARID1B, NPHP3, CLCN7, ZMAT2, PXN, PLK1, PIAS3, MRPL3, ABLIM1, SCAMP2, TGFB1I1, DGLUCY, NGFR, SLC6A6, CD9, MYLK, DNM2, ABI1, RAD23A, PRXL2A, LIG1, EXOC4, TFIP11, GUSB, DDX46, ATF2, ARCN1, NDUFS1, PSMA3, TCTN3, MIEF1, PKD2, PROS1, CCDC88A, GET3, PPP3CA, COX7B, ZDBF2, ARHGDIB, ZNF772, PROCR, LAD1, UBAC1, MCM5, SOCS4, PIGC, XBP1, AP1S1, RNASEL, TRRAP, ARVCF, CDKN1A, PDXDC1, BCOR, RTEL1, CYTH1, GCHFR, CHD2, STRADA, HPSE, ZBTB22, RNF123, CNP, CUL3, TNFRSF1A, BSG, XRCC6, SNX4, AIFM1, INTS13, RAP1B, HECTD2, KCTD9, RPL18, ZBED1, WDR45B, CLASP1, CDC45, PPP6R3, USP11, OXA1L, HAUS1, TCF25, ARRB2, NLRP2, SMARCD3, BUB1, SOCS6, DNPEP, DKK3, CRLS1, KNSTRN, FBXO3, MRFAP1, AP2A2, MAP2K1, NIPA2, TACC3, MBD1, SYT12, KMT5B, OXCT1, TVP23B, PRKDC, CHCHD3, KIF13A, GRK6, ZNG1E, TAP1, MEGF8, THRB, DNAJB6, ITGB4, CCDC68, ATG14, HACL2, AKR1C3, DENND3, CTPS1, AMDHD2, GANAB, RPL29, ARL8B, ING5, SLC25A36, INPP5B, NONO, ACTR8, MIB2, PEG10, CLPP, TBC1D5, GOLT1B, E2F7, WDR11, UBFD1, MSI2, DHCR24, ZNF215, TATDN1, EIF4A2, CSNK2A1, ZFYVE26, SEC16A, IREB2, CIZ1, COPA, PYCR2, PYGO2, ELF2, SLC35E1, SUMO1, PIK3R2, CTNNB1, RUFY2, PHRF1, ZNF24, PMS2, GTPBP2, ZFAND2B, CLPB, ZSCAN18, CTBP1, USP21, PSMA5, MBNL1, HELLS, ERCC6, SUCLA2, KLC1, TADA2A, CYP1A1, SH3BGRL, PRKAB1, FLAD1, ITGB5, SDC1, DUS2, PTGS1, TM7SF2, RABGGTA, MUS81, EHMT1, TCHP, NUSAP1, MLH1, KIFBP
Column: 42003_2020_1118_MOESM4_ESM.xlsx-Fig3C-Unnamed_1
Caption: Supplementary Figures

Paper: PMC7376215 (part 2 of 2)
